Paper: PMC7921413 (part 1 of 6)
Source: Rummagene, which extracts columns of genes from supplementary tables. Genes are given as human symbols even where the study used another organism, and not in the table's order.

Column: 41467_2021_21650_MOESM10_ESM.xlsx-Figure_1f-Mutation
Genes (10): BMAL1, CEBPA, EAPP, FZD5, KIF7, KLF7, SPEN, SRSF2, TET2, ZC3H4

Column: 41467_2021_21650_MOESM4_ESM.xlsx-P1-symbol
Caption: See also Supplementary Fig. **1**  Supplementary Data 1
Genes (33): BMAL1, CACNA1E, CAPRIN1, CEBPA, DNAH2, EAPP, ELFN2, ERC2, FCGBP, FZD5, GPR158, HGH1, IL22, KIF7, KLF7, KRTAP5-5, MUC17, OTOGL, PCDH11Y, PDE11A, POTEM, PRPF19, REPS2, SLC28A1, SPEN, SRSF2, TENM1, TENM3, TET2, TTN, UQCC6, USH2A, ZC3H4

Column: 41467_2021_21650_MOESM4_ESM.xlsx-P2-symbol
Caption: See also Supplementary Fig. **1**  Supplementary Data 1
Genes (197): ABCA4, ABCC1, ABRAXAS1, ADA2, ADAM12, ADAM32, ADAM7, ADGRE2, AFDN, ALDOA, ANKRD12, ANKRD24, ANKRD28, ANKRD36C, ANO8, AP3B1, APCDD1, ARID2, ARV1, ASB10, ASIC5, ATP2B1, BAIAP2, BAIAP2L2, BHLHA9, C16orf89, C1orf232, CAPS2, CCPG1, CDAN1, CDC27, CDCA2, CEP250, CHD1, CLDN34, CLEC18A, CLOCK, CNTNAP3, COL19A1, CTAG2, CYP11B2, CYP4F12, DBN1, DCAF8, DCLK3, DENND5B, DGKG, DGKH, DHX40, DIP2C, DLL3, DMRTB1, DNAH10, DNAH11, DNAH9, DNER, DNMT3A, DPY19L1, DRC3, DSEL, DSPP, DZIP1, EIF1AX, ELOC, EPPK1, ERH, FAM133A, FAM217A, FAM89B, FANCA, FANCM, FBF1, FBXO11, FOXD1, GJE1, GLDN, GPSM3, GUK1, HHLA2, HLA-DRB5, HNRNPA1L2, HSD3B1, HSPG2, HTT, ICE2, IGFBP4, IK, IL22RA2, KATNAL1, KCNAB2, KIAA0040, KIAA0586, KIAA0753, KIF14, LBHD1, LCN8, LHFPL1, LINS1, LNPK, LRCH2, LYRM4, MAN1A1, MARVELD3, MEX3C, MISP3, MMAB, MMP11, MORC4, MSH4, MUC12, MUC3A, MUC4, MYH14, MYH15, MYOM1, NAGK, NEK4, NOXO1, NPIPB15, NPIPB3, NPM1, NRAS, NRDC, OR10G9, OR5K3, OR8I2, OTOP1, PABPC1, PABPC1L2B, PDLIM2, PHLDB2, PIGN, PIK3C2G, PIK3R2, PIN4, PLXNA3, POLI, POTEJ, POTEM, PPP1R14C, PRAMEF33, PROSER3, PRR18, PRR23D1, PRR36, PRX, PSMB4, PTPRD, RAMP2, RBMX, RC3H2, RGS3, RTL8A, RUNX1, SCNN1B, SCRN3, SEC63, SLC6A20, SMARCAD1, SMC2, SPDEF, SPEF2, SPTBN2, SRRM3, SSC5D, SSU72L3, ST8SIA6, SYNE2, TAF2, TEKT1, TEX14, TFPI, TGS1, THOC2, TJP3, TLCD5, TMPRSS11E, TRIM47, TRIM65, TRMT10C, TRPM7, TSG101, TSPAN3, TUFT1, UGT2B28, USP17L11, VEZT, VIPR1, WDR45B, WWC3, XIAP, ZDHHC11B, ZFR2, ZNF414, ZNF598, ZNF675, ZNF773

Column: 41467_2021_21650_MOESM4_ESM.xlsx-P3-symbol
Caption: See also Supplementary Fig. **1**  Supplementary Data 1
Genes (34): ALPK3, ANGPT1, ANKRD42, CFAP54, DNAH1, DNAH7, DUOX1, EVC, GOLGA6L2, HAVCR1, HECTD4, HOXC11, IDH2, IGSF9B, IQGAP3, KIF1A, KLK11, KRTAP12-1, LAMA2, MUC3A, NYAP2, ORC1, PTGES3, RNF32, RTP5, SLC23A1, SLC26A1, SLIT1, SMC3, SMOX, SOS2, SRSF2, SVIL, TRIP4

Column: 41467_2021_21650_MOESM4_ESM.xlsx-P4-symbol
Caption: See also Supplementary Fig. **1**  Supplementary Data 1
Genes (148): ADAMTS7, AFDN, ALPK1, ANHX, ANKAR, APC2, ASPM, ATP6V1A, ATXN2L, BHLHA9, BLTP1, BRAF, C16orf89, C20orf204, C21orf91, CACNA1D, CAPN15, CAPNS1, CAPZA2, CCDC187, CCDC74A, CCT8, CENPU, CEP290, CEP350, CFAP43, CFAP47, CKAP5, COL21A1, CTF1, DACT2, DCC, DCDC2C, DLGAP1, DNAI7, DOCK11, DPP6, DSPP, DUSP8, DUSP9, DZIP1, EARS2, EBP, ENPP1, ESF1, FAM76B, FANCA, FBXW12, FCGBP, FRYL, GABRG2, GOLGA6L9, GPR82, HSD11B1L, HTRA1, HTT, HYDIN, ID4, IFT122, INPP5B, KCTD9, KIAA1586, KMT2A, KMT5A, KRT6C, LMOD3, LRBA, MALT1, MAP3K21, MAPK12, MESP2, MEX3D, MIEF1, MIMS2, MMP24, MSRB2, MUC3A, MYBPC1, MYH8, NCAPG, NCKAP5, NDUFA10, NELFB, NFX1, NIBAN3, NICOL1, NPM1, NSD2, NUP188, OGA, OGFRL1, OGT, ONECUT3, OR10AC1, OR10G6, OR2T8, ORC2, PABIR2, PCDH1, PDCD7, PDPK1, PIR, PKD1, PMIS2, PNISR, POLR2J3, PPP1R12C, PPP4R1, PROS1, RAB11FIP5, RAB9A, RANBP9, RAVER1, RIMBP3, RPGRIP1L, RPL29, RSPH10B, RTTN, SCML1, SEC23A, SETD1A, SIRT7, SLC9A2, SLC9A6, SPATA20, SPATA31A3, SRPK2, ST13, STARD13, STRC, STXBP1, TAX1BP1, TBC1D32, TENM2, TENM4, TEX13D, TIGD1, TLR3, TRMT10C, TTC21B, UCHL5, USP32, USP8, VEZT, WDR11, WNK2, ZNF532, ZNF616

Column: 41467_2021_21650_MOESM5_ESM.xlsx-002_DE-CD34-_Blasts_Calprotectin-AZU1
Caption: all four patients along with data from CD34+ bone marrow cells of a healthy individual**2**  Supplementary Data 2
Genes (2405): AAK1, ABCA1, ABCA7, ABCB8, ABCC5, ABCD1, ABCF1, ABHD11, ABHD15, ABHD5, ABR, ACAP2, ACAP3, ACAT1, ACBD3, ACER3, ACIN1, ACP3, ACSL1, ACSL4, ACTN1, ACTN4, ACTR2, ACTR3, ACVR1B, ADA2, ADAM10, ADAM15, ADAM23, ADAP1, ADAP2, ADCY9, ADD3, ADGRA2, ADGRE5, ADIPOR2, ADNP2, ADPGK, ADPRH, ADRB2, AFF2, AFF4, AGAP3, AGAP6, AGER, AGFG1, AGO2, AGO3, AGO4, AGPAT3, AGTPBP1, AGTRAP, AHNAK, AHR, AIFM3, AIP, AK2, AKAP1, AKAP10, AKAP11, AKAP13, AKAP7, AKAP8, AKNA, AKT1, ALCAM, ALDH16A1, ALDH3A2, ALDH3B1, ALDH9A1, ALOX5, ALOX5AP, ALPK1, ALYREF, AMMECR1, ANGPT2, ANKIB1, ANKLE1, ANKRD11, ANKRD12, ANKRD13A, ANKRD13D, ANKRD17, ANKRD18A, ANKRD22, ANKRD26, ANKRD35, ANKRD9, ANLN, ANO6, ANO8, ANP32B, ANP32E, ANXA2, ANXA2R, ANXA5, AOAH, AP1M1, AP1S2, AP1S3, AP2A1, AP2S1, AP3B1, AP3D1, AP5B1, APAF1, APBB1IP, APC, APLP2, APOBEC3A, APOBR, APOL6, APOLD1, AQP9, ARAP1, ARAP3, ARF3, ARFGEF1, ARFIP1, ARHGAP11A, ARHGAP11B, ARHGAP12, ARHGAP17, ARHGAP18, ARHGAP19, ARHGAP21, ARHGAP24, ARHGAP26, ARHGAP27, ARHGAP30, ARHGAP35, ARHGAP45, ARHGEF1, ARHGEF10L, ARHGEF11, ARHGEF40, ARID1A, ARID3A, ARID4A, ARL11, ARL4A, ARL4AP5, ARL4C, ARL8B, ARNT, ARPC1B, ARPC4, ARRB2, ARRDC1, ARSA, ARSD, ARTN, ASAP1, ASB1, ASCC3, ASCL2, ASF1B, ASGR1, ASGR2, ASH1L, ASIC2, ASL, ASPHD2, ASPM, ASPSCR1, ASRGL1, ASXL1, ASXL2, ATAD2, ATAD2B, ATAD5, ATF4, ATF5, ATG16L2, ATG3, ATG7, ATL3, ATM, ATP11A, ATP13A3, ATP1A1, ATP23, ATP2A2, ATP2B1, ATP5F1E, ATP6V0A1, ATP6V0B, ATP6V0D1, ATP6V1A, ATP6V1B2, ATP6V1E1, ATP8B3, ATP8B4, ATRN, ATXN1, ATXN2, ATXN7L3, AURKA, AURKB, AXIN1, AZU1, B3GALT6, B3GNT7, B4GALT1, B4GALT2, B4GALT5, BACH1, BAHCC1, BARD1, BASP1, BAZ1A, BAZ1B, BAZ2A, BAZ2B, BBC3, BCL2L11, BCL2L12, BCL2L13, BCL3, BCL6, BCLAF1, BDP1, BEST1, BICD2, BID, BIRC5, BIRC6, BLM, BLOC1S1, BLTP1, BLTP2, BLTP3B, BLVRB, BMAL1, BOD1L1, BPNT2, BPTF, BRAT1, BRCA1, BRCA2, BRD1, BRD10, BRD4, BRD7, BRI3, BRI3BP, BRWD3, BST1, BTAF1, BTBD2, BTBD6, BTBD7, BTG1, BTK, BUB1B, BUD13, C19orf38, C1orf162, C1orf54, C2, C2CD2L, C2CD5, C3, C4orf33, C5, C5AR1, C5AR2, C6orf89, C8orf82, CA2, CAB39, CABIN1, CABLES2, CACNA2D3, CACNA2D4, CACNB1, CADM1, CALM1, CALU, CAMK1, CAMK2D, CAMSAP2, CAMTA2, CAPG, CAPN15, CAPN2, CAPNS1, CARD9, CARHSP1, CASP1, CAST, CATSPER1, CAVIN3, CBL, CBX3, CBX4, CC2D2A, CCAR1, CCDC159, CCDC18, CCDC186, CCDC69, CCDC88A, CCDC88B, CCDC88C, CCL23, CCL3, CCL3L1, CCL5, CCNA1, CCNB2, CCNF, CCNL1, CCNY, CCNYL1, CCR1, CCR2, CCSAP, CD101, CD14, CD180, CD1D, CD200R1, CD209, CD276, CD300C, CD300E, CD300H, CD300LB, CD300LF, CD33, CD36, CD4, CD70, CD81, CD84, CD86, CD93, CDA, CDC20, CDC25B, CDC25C, CDC42BPB, CDC42EP1, CDC42EP3, CDC42SE1, CDC50A, CDC5L, CDC6, CDCA2, CDCA3, CDCA8, CDH23, CDK1, CDK11A, CDK11B, CDK12, CDK13, CDK19, CDK2AP2, CDKN1A, CDKN1B, CDKN2A, CDKN2B, CDKN2C, CDKN2D, CDT1, CDV3, CDYL, CEBPA, CEBPB, CEBPD, CEBPE, CELF1, CELSR1, CENPA, CENPB, CENPE, CENPF, CENPK, CEP128, CEP152, CEP164, CEP192, CEP350, CEP55, CEP63, CES1, CFD, CFLAR, CFP, CHAMP1, CHCHD1, CHCHD10, CHD3, CHD7, CHD8, CHFR, CHKB, CHLSN, CHML, CHMP4A, CHMP4B, CHST15, CHST2, CHSY1, CIB1, CIC, CIMAP1B, CIT, CITED2, CITED4, CKAP2L, CKAP4, CKM, CLASP2, CLCN3, CLEC11A, CLEC12A, CLEC12B, CLEC1B, CLEC2A, CLEC2D, CLEC4A, CLEC4D, CLEC4E, CLEC4G, CLEC5A, CLEC7A, CLIP1, CLMB, CLOCK, CLPB, CLPTM1L, CLSPN, CLSTN2, CLTB, CLTC, CLTCL1, CMIP, CMTM4, CNIH4, CNTLN, CNTRL, CNTROB, COL23A1, COL6A3, COL8A2, COL9A2, COLGALT1, COMMD5, COMTD1, COPA, COPS2, COQ7, CORO1A, CORO2A, COTL1, COX17, COX8A, CPD, CPEB2, CPEB3, CPEB4, CPM, CPNE5, CPPED1, CPQ, CPSF2, CPVL, CR1, CREB3L2, CREB5, CREBBP, CRIP1, CRIP3, CRTC1, CRYBG1, CRYBG3, CSF1R, CSF2RA, CSGALNACT2, CSK, CSNK1G2, CSPP1, CST3, CSTA, CSTB, CT45A1, CT45A10, CT45A2, CT45A3, CT45A5, CT45A6, CT45A7, CT45A9, CTDNEP1, CTDSP1, CTNNAL1, CTPS1, CTSB, CTSC, CTSD, CTSG, CTSH, CTSL, CTSS, CTSV, CUL3, CUL9, CX3CR1, CXCR2, CXCR4, CXorf38, CYB561D2, CYB5R4, CYBA, CYBB, CYCS, CYLD, CYP1B1, CYRIA, CYRIB, CYSLTR1, CYTH1, CYTH4, DAAM2, DACH1, DAPP1, DAZAP1, DAZAP2, DBI, DBNL, DCAF7, DCPS, DCTN4, DDB2, DDI2, DDX10, DDX21, DDX23, DDX39A, DDX39B, DDX46, DDX59, DDX60L, DEFB1, DENND10, DENND1A, DENND1C, DENND3, DENND4A, DENND4B, DENND5A, DEPDC5, DESI1, DGAT1, DGAT2, DGKD, DGKG, DGKZ, DHFR, DHRS9, DIAPH1, DIAPH2, DICER1, DIPK2A, DISC1, DLG1, DLG4, DLGAP5, DMXL2, DNAAF5, DNAAF9, DNAH1, DNAJA2, DNAJA4, DNAJB12, DNAJC13, DNAJC21, DNAJC5, DNASE1, DNMT1, DOCK10, DOCK11, DOCK2, DOCK5, DOCK8, DOK2, DOP1B, DOT1L, DPEP2, DPH3, DPP8, DPP9, DPY19L1, DPYSL2, DRC12, DTNA, DTX4, DUS1L, DUSP6, DUSP7, DVL1, DVL3, DYNLL2, DYRK1A, DYSF, E2F1, E2F2, E2F7, E2F8, EAF2, ECHDC1, ECHDC2, ECM2, ECT2, EDEM3, EEA1, EED, EEIG2, EFHD2, EFR3A, EGLN1, EGR1, EHBP1L1, EIF2S2, EIF3A, EIF3B, EIF3H, EIF3J, EIF4A1, EIF4E2, EIF4E3, EIF4EBP2, EIF4G1, EIF4G3, EIF5, EIF5B, ELF2, ELF4, ELMO2, EMB, EMILIN2, EML2, EML3, EML4, EMP3, ENC1, ENSA, ENTPD1, ENTPD4, EP300, EP400, EPB41L2, EPHB3, EPN1, EPN2, EPS8, EPS8L1, ERBIN, ERC1, ERLIN1, ERLIN2, ERN1, ERP29, ESCO2, ESPL1, ESYT2, ESYT3, EVI2A, EVI2B, EVI5, EXOC3, EXOC8, EXTL3, EYA1, EZR, F13A1, F5, F8A1, FAF1, FAM107B, FAM120A, FAM133B, FAM135B, FAM168A, FAM193A, FAM193B, FAM20B, FAM20C, FAM32A, FAM78A, FAM89B, FANCD2, FAR1, FAS, FAT2, FBN2, FBP1, FBRS, FBRSL1, FBXL17, FBXL19, FBXL5, FBXO22, FBXO25, FBXO41, FBXO42, FBXO45, FBXO5, FBXO9, FBXW4, FBXW5, FBXW7, FCER1G, FCER2, FCGR1A, FCGR2A, FCGR2B, FCGR2C, FCGRT, FCN1, FCN2, FES, FEZ1, FEZ2, FFAR2, FGD2, FGD4, FGL2, FGR, FKBP15, FLII, FLNA, FLNB, FLOT1, FLOT2, FMNL1, FNDC10, FNDC3B, FNIP2, FOS, FOSB, FOSL2, FOXM1, FOXN2, FOXP4, FPR1, FRAT1, FRAT2, FRY, FRYL, FURIN, FUT4, FYB1, FYN, FZD2, G0S2, GAA, GABARAPL1, GABBR1, GABPB2, GADD45B, GAK, GALM, GALNT1, GALNT10, GALNT12, GAPT, GAPVD1, GAREM2, GAS2L3, GAS7, GATAD1, GATAD2A, GBF1, GCN1, GDPD5, GEN1, GFI1, GGA1, GGA2, GGCX, GGNBP2, GGT1, GGTLC1, GGTLC2, GIGYF2, GIMAP4, GIPR, GIT1, GK5, GLA, GLYR1, GM2A, GMEB1, GMIP, GNAI2, GNAQ, GNAS, GNB1, GNB2, GNL3L, GNPTAB, GNS, GOLGA2, GOLGA4, GOLGA6L7, GOLGA8H, GOLGA8J, GOLGA8M, GOLGA8N, GOLGA8O, GOLGA8Q, GOLGA8R, GP6, GPAT2, GPATCH2, GPC3, GPCPD1, GPD2, GPI, GPR132, GPR160, GPR18, GPR183, GPR35, GPR65, GPR85, GPT2, GPX1, GRB2, GRK2, GRK3, GRK6, GRN, GRPEL1, GSR, GTF2A1, GTF2F1, GTPBP2, GTPBP4, GTSE1, GTSF1, GUSB, GYG1, GYS1, H1-10, H2AJ, H2AX, H3C14, H3C2, H3C3, H6PD, HACD4, HADHA, HAL, HAUS8, HBEGF, HCFC1, HCK, HCLS1, HCST, HDAC10, HDAC4, HDAC9, HDC, HDDC2, HDGF, HEATR3, HEATR5A, HEBP2, HECA, HECTD4, HELB, HELZ, HELZ2, HERC1, HERC4, HERPUD1, HIGD2A, HIP1, HIPK1, HIPK2, HIPK3, HIRA, HJURP, HK3, HLX, HMGB2, HMGXB3, HMGXB4, HMMR, HMOX1, HNMT, HNRNPLL, HNRNPUL2, HOMER3, HOOK3, HOXA3, HOXA4, HOXA5, HOXA6, HOXA9, HOXB3, HOXB4, HPS5, HPSE, HRH2, HSD17B4, HSPA12B, HSPA6, HSPH1, HTR7, HTT, HUWE1, HVCN1, HYCC1, IBTK, ID2, IDE, IDH1, IDH3G, IER2, IER3, IER5, IFFO1, IFFO2, IFI30, IFNAR1, IFNGR1, IFNGR2, IGF2BP2, IGF2R, IGSF6, IK, IKBIP, IKZF1, IL10RA, IL12RB1, IL13RA1, IL17RA, IL1RAP, IL1RN, IL22RA2, IL31RA, IL4I1, IL4R, IL6R, ILRUN, IMMT, IMPDH1, INAVA, INCENP, INIP, INPP5A, INPPL1, INTS1, INTS6, IPCEF1, IPMK, IPO7, IPO8, IQCE, IQGAP1, IQGAP3, IQSEC1, IRAK1, IRAK3, IREB2, IRF2BP2, IRF3, IRF8, IRS2, ISLR2, ITGA7, ITGAD, ITGAL, ITGAM, ITGAX, ITGB2, ITPK1, ITPR1, ITPRIP, ITPRIPL2, ITSN1, ITSN2, IVNS1ABP, IWS1, JAK2, JARID2, JAZF1, JMJD1C, JOSD1, JOSD2, JUN, JUNB, JUND, KANSL1, KAT2B, KAT6A, KBTBD11, KCNAB2, KCNC3, KCNE1, KCNE3, KCNE5, KCNH6, KCNK6, KCNQ1, KCTD1, KCTD12, KCTD15, KCTD19, KCTD9, KDELR1, KDM2A, KDM5A, KDM6B, KDM7A, KHDRBS1, KHSRP, KIAA0232, KIAA0319L, KIAA0513, KIAA0930, KIAA2013, KIDINS220, KIF11, KIF13B, KIF14, KIF15, KIF16B, KIF17, KIF18A, KIF1B, KIF1C, KIF20A, KIF20B, KIF21B, KIF22, KIF23, KIF26B, KIF4A, KIF5B, KLF13, KLF16, KLF2, KLF4, KLF6, KLHL17, KLHL18, KLHL2, KLHL8, KLK1, KLRD1, KMT2B, KMT2C, KMT2D, KMT5A, KNL1, KPNA2, KPNA3, KPNA4, KPNA6, KRI1, KYNU, LACTB, LAIR1, LAMP1, LARP1, LARP4B, LARP7, LAT2, LBR, LCOR, LCORL, LCP1, LDB1, LDLR, LDLRAD3, LETM2, LFNG, LGALS1, LGALS12, LGALS2, LGALS3, LILRA1, LILRA2, LILRA5, LILRA6, LILRB1, LILRB2, LILRB3, LILRB4, LIMK1, LIN7A, LMNA, LMNB1, LMNB2, LMO4, LMX1B, LNPEP, LOC102723475, LONRF1, LONRF3, LPCAT1, LPGAT1, LPL, LPP, LPXN, LRG1, LRMDA, LRP1, LRP10, LRP8, LRRC25, LRRC4, LRRC58, LRRC8C, LRRFIP1, LRRK2, LSM11, LSM14B, LST1, LTB4R, LTBP1, LTBR, LTC4S, LTK, LY86, LY96, LYAR, LYN, LYST, LYZ, MACF1, MAFB, MAFG, MAGT1, MALT1, MAMDC4, MAN1A2, MAN1C1, MAN2A1, MAN2B2, MANF, MAP2K2, MAP2K3, MAP2K7, MAP3K1, MAP3K2, MAP3K3, MAP4K4, MAP7D1, MAPK1, MAPK14, MAPK8, MAPK8IP3, MAPK9, MAPKAPK2, MARCKS, MARCO, MARK2, MARK3, MASTL, MAVS, MBD2, MBD3, MBD6, MBNL1, MBTPS1, MCEMP1, MCL1, MCM4, MCM8, MCMBP, MCTP1, MCU, MDFIC, MDM2, MDN1, ME2, MECOM, MED1, MED13, MED13L, MED25, MEF2A, MEF2D, MEFV, MEGF9, MEPCE, METAP2, METRNL, METTL25B, METTL9, MFHAS1, MFN2, MFSD1, MFSD2A, MGA, MGAM, MGAT1, MGAT4B, MGAT5, MGRN1, MGST2, MICAL1, MICAL2, MICALL2, MICOS10, MICU1, MID1IP1, MIDN, MIEF1, MIF, MILR1, MINDY2, MIS18BP1, MITF, MKI67, MKNK1, MKNK2, MLEC, MLKL, MLLT1, MLYCD, MMP17, MMP25, MMS19, MNDA, MNT, MOB1B, MOB3A, MOB3B, MON1B, MOSPD3, MPC1, MPEG1, MPHOSPH6, MPO, MPP7, MR1, MROH1, MROH6, MRPL23, MRPL33, MRPL41, MRPS33, MRPS5, MS4A14, MS4A2, MS4A3, MS4A4A, MS4A4E, MS4A6A, MS4A6E, MS4A7, MSL1, MSL3, MSRB1, MSX2, MT-CO2, MT-ND3, MT-ND6, MT1E, MT1F, MT1G, MT1X, MT2A, MTCL2, MTDH, MTF1, MTHFD2, MTIF2, MTMR11, MTMR12, MTMR9, MTOR, MTPN, MTREX, MTSS1, MX2, MXD1, MXD3, MXI1, MXRA7, MYADM, MYBPC3, MYCBP2, MYD88, MYH9, MYL12A, MYO15B, MYO16, MYO1C, MYO1F, MYO1G, MYO5A, MYO9B, MYOF, N4BP1, N4BP2, NAA15, NAA38, NACA2, NACC1, NACC2, NADK, NAGA, NAGK, NAIP, NAMPT, NAP1L1, NAPSA, NBEAL2, NBPF10, NBPF20, NCAM1, NCAPD2, NCAPG, NCAPG2, NCAPH, NCBP3, NCEH1, NCF1, NCF2, NCKAP1L, NCKAP5L, NCOA1, NCOA2, NCOA3, NCOA6, NCOR2, NCR3LG1, NDRG1, NDST1, NDUFAB1, NDUFS1, NDUFS6, NDUFV3, NECAB3, NECTIN1, NEDD9, NEIL3, NEK2, NELFB, NEMF, NETO2, NEU1, NEXN, NF1, NFAM1, NFATC2IP, NFE2L1, NFIC, NFIL3, NFKB1, NFKB2, NHSL2, NIBAN2, NICOL1, NID1, NIN, NIPBL, NKG7, NKTR, NLRC4, NLRC5, NLRP1, NLRP12, NLRP3, NMNAT3, NMT1, NMUR1, NNT, NOCT, NOD2, NOM1, NPIPB13, NPLOC4, NPRL3, NPTN, NQO2, NR3C1, NR4A2, NRG4, NRGN, NRIP3, NSA2, NSD1, NSD2, NSD3, NSMF, NUCKS1, NUDT16, NUF2, NUFIP2, NUMB, NUP205, NUP210, NUP214, NUP50, NUP58, NUP62, NUSAP1, NUTM2G, NXPE3, OCEL1, OGDH, OGFR, OGFRL1, OGN, OLFML2A, OLIG1, OPA3, OR10AC1, OR52K2, OSBP, OSBPL11, OSBPL5, OSBPL8, OSCAR, OSTF1, OTUD1, OTUD4, OTULIN, OXA1L, OXSR1, P2RX7, P2RY13, P2RY2, PABPC1, PABPC1L, PABPC3, PABPC4, PACC1, PACS2, PADI2, PAG1, PAK1, PAK2, PAK3, PANX2, PAPLN, PAPOLG, PAQR8, PARP8, PARVG, PBRM1, PBX3, PCF11, PCK2, PCLAF, PCM1, PCNX1, PCNX3, PCNX4, PCSK7, PCYOX1L, PCYT1A, PDAP1, PDCD10, PDCD6IP, PDCD7, PDE1B, PDE3B, PDE4A, PDE4D, PDE7A, PDE8A, PDGFA, PDIA3, PDLIM5, PDP1, PDXK, PEAK3, PENK, PEX26, PFN1, PGAM1, PGAP6, PGCKA1, PGD, PGP, PGPEP1, PHACTR2, PHACTR3, PHC2, PHF10, PHF19, PHF2, PHF20L1, PHF21A, PHF3, PHIP, PHKA2, PHLDA1, PHLDA2, PHTF2, PICALM, PIEZO1, PIF1, PIGS, PIK3AP1, PIK3C2A, PIK3CB, PIK3CD, PIK3R5, PIKFYVE, PILRA, PIP4P2, PITPNA, PITPNM1, PIWIL4, PKD2, PKN1, PLAAT3, PLAGL2, PLAUR, PLB1, PLBD1, PLCB2, PLCB3, PLCG2, PLD1, PLD3, PLEC, PLEK, PLEKHA2, PLEKHB2, PLEKHG2, PLEKHM2, PLEKHM3, PLIN2, PLK1, PLK2, PLK3, PLOD1, PLOD3, PLP2, PLPPR2, PLPPR3, PLXNB2, PMM1, PNP, PNPLA2, PNPLA6, POFUT2, POFUT4, POGK, POLD3, POLE3, POLE4, POLK, POLQ, POLR1D, POLR2H, POLR2J3, POR, POU2F2, PPARGC1A, PPARGC1B, PPFIA1, PPFIA4, PPIF, PPIG, PPM1G, PPM1M, PPP1R10, PPP1R12A, PPP1R12B, PPP1R12C, PPP1R14B, PPP1R15B, PPP1R27, PPP1R3D, PPP1R9B, PPP2R2A, PPP2R5A, PPP2R5E, PPP3R1, PPP4R1, PPP4R2, PPP6R2, PPTC7, PRC1, PRDM2, PREX1, PRICKLE1, PRKACA, PRKAG2, PRKAR2A, PRKAR2B, PRKCA, PRKCB, PRKCD, PRKCSH, PRKDC, PRLR, PRMT2, PROK2, PRP4K, PRPF19, PRPF38B, PRPF8, PRR11, PRR12, PRR14L, PRRC2C, PRRG4, PRSS21, PRSS36, PRTN3, PSD4, PSEN1, PSMB8, PSMC1, PSMD14, PSRC1, PSTPIP1, PSTPIP2, PTAFR, PTBP1, PTBP3, PTDSS1, PTGR3, PTK2B, PTP4A2, PTPN1, PTPN12, PTPN18, PTPN2, PTPN22, PTPN23, PTPN7, PTPN9, PTPRA, PTPRE, PTPRJ, PTPRN2, PTPRO, PURA, PXK, PYCARD, PYGB, QKI, QSER1, QSOX1, RAB11FIP1, RAB12, RAB1B, RAB21, RAB27A, RAB29, RAB31, RAB32, RAB3GAP2, RAB44, RABGGTB, RABL6, RAC1, RAC2, RACGAP1, RAD51AP1, RALGAPA2, RANGAP1, RAP1A, RAP2C, RAPGEF1, RAPGEF2, RARA, RASGRP2, RASGRP4, RASSF2, RASSF3, RASSF4, RASSF5, RBBP6, RBKS, RBL1, RBM12, RBM25, RBM33, RBM38, RBM47, RBMS1, RBPJ, RC3H1, RCBTB2, RCC1, RCC2, RCN3, RCOR1, RECQL4, REEP3, REEP5, REL, RELT, RESF1, RET, RETN, REV3L, RFLNB, RFNG, RFX1, RFX8, RGCC, RGS12, RGS18, RGS19, RHBDF2, RHBDL2, RHOB, RHOBTB2, RHOG, RHOQ, RHOT1, RHOU, RILPL2, RIN1, RINL, RIOK3, RIPK3, RIPOR2, RMDN1, RNASE2, RNASE3, RNASE6, RNASEK, RNF135, RNF166, RNF169, RNF187, RNF213, RNF24, RNF41, RNH1, RNPEP, RNPEPL1, ROCK1, ROCK2, ROGDI, ROR2, RP2, RPA4, RPGR, RPL26, RPL28, RPL39L, RPL6, RPLP2, RPS6KA1, RPS6KA3, RPS6KA4, RPS6KA5, RRBP1, RREB1, RRM2, RRP12, RSF1, RSRC1, RTN4, RUMY1, RUMY2, RUMY4, RUNX2, RXFP2, RXRA, RYK, RYR1, S100A10, S100A11, S100A12, S100A4, S100A6, S100A8, S100A9, S100P, S1PR3, SACS, SAMD1, SAMD4B, SAMD9L, SAMHD1, SAMSN1, SAP30, SAPCD2, SASS6, SAT1, SATB2, SBNO2, SCAF1, SCAF11, SCIMP, SCLT1, SCPEP1, SCRIB, SCUBE1, SDC2, SDC4, SDCBP, SDF2L1, SEC11A, SEC16A, SEC23B, SEC24A, SEC24D, SEC63, SEL1L, SEL1L3, SELENON, SELPLG, SEMA4A, SEMA4D, SEPHS1, SERBP1, SERF2, SERINC2, SERPINA1, SERPINB10, SERPINB2, SERPINB8, SERPINI2, SERTAD3, SETD1B, SETD2, SETD5, SETD7, SETX, SFMBT1, SFPQ, SFSWAP, SGK1, SGMS2, SGO2, SGSH, SH2B3, SH3BP1, SH3BP2, SH3BP5, SH3GLB2, SH3KBP1, SHC2, SHCBP1, SHKBP1, SHMT2, SHOC2, SHTN1, SIDT2, SIGLEC12, SIGLEC14, SIGLEC7, SIGLEC9, SIK1, SIK3, SIMC1, SIPA1, SIRAL2, SIRPA, SIRPB1, SIRPB2, SIRPD, SIRT1, SIRT7, SKAP2, SKI, SLA, SLAMF7, SLC11A1, SLC12A4, SLC12A9, SLC15A2, SLC15A3, SLC16A3, SLC1A3, SLC1A4, SLC1A5, SLC22A15, SLC22A4, SLC25A20, SLC25A21, SLC25A23, SLC25A28, SLC25A37, SLC26A11, SLC26A2, SLC26A6, SLC26A8, SLC27A3, SLC27A4, SLC2A14, SLC2A3, SLC2A4RG, SLC2A6, SLC2A9, SLC30A1, SLC31A1, SLC31A2, SLC35E1, SLC35E3, SLC36A1, SLC36A4, SLC37A2, SLC38A10, SLC38A12, SLC38A7, SLC39A7, SLC43A2, SLC44A1, SLC45A4, SLC5A3, SLC66A1, SLC67A1, SLC6A6, SLC75A1, SLC7A7, SLC8A1, SLC9A1, SLC9A8, SLCO1C1, SLCO3A1, SLCO4C1, SLF1, SLFN12, SLFN5, SLITRK4, SLMAP, SLPI, SLTM, SLX1A, SLX1B, SLX4, SMAD2, SMAD7, SMAP2, SMARCA2, SMC1A, SMC2, SMC6, SMCHD1, SMIM14, SMNDC1, SMS, SMURF1, SMYD4, SNAPC2, SNTB1, SNX10, SNX11, SNX12, SNX13, SNX18, SNX24, SNX27, SNX29, SNX30, SNX6, SOAT1, SORT1, SOS1, SOS2, SP1, SP100, SP140, SPAG5, SPAG6, SPAG9, SPAST, SPATA1, SPATA13, SPATA20, SPCS3, SPDL1, SPECC1, SPEF2, SPEN, SPG11, SPI1, SPOCK1, SPOPL, SPPL2A, SPPL3, SPTAN1, SPTLC2, SRA1, SREK1, SREK1IP1, SRF, SRGAP1, SRGAP2, SRGAP2B, SRGAP2C, SRGN, SRM, SRPK2, SRRM2, SSH1, SSH2, SSR3, SSTR2, ST14, ST3GAL3, ST3GAL5, ST3GAL6, ST8SIA4, STAB1, STAC3, STAG2, STAR, STAT6, STAU2, STEAP3, STIL, STIM2, STK10, STK11, STK11IP, STK17B, STK24, STK39, STK4, STRN, STRN4, STS, STX11, STX2, STXBP2, SUCLG2, SUCO, SUDS3, SUGP2, SULF2, SUN1, SUPT16H, SUPT5H, SURF6, SUSD1, SUZ12, SYAP1, SYCP2, SYCP2L, SYK, SYNCRIP, SYNE3, SYNJ1, SYT17, SYT2, TACC1, TADA2B, TADA3, TAF1, TAF1B, TAF4, TAGAP, TAOK1, TARP, TASL, TASOR, TASOR2, TATDN2, TBC1D1, TBC1D10B, TBC1D5, TBC1D8, TBC1D9, TBL1X, TBX1, TBX19, TCF20, TCF25, TCHP, TCIRG1, TDP1, TDRD7, TDRD9, TECPR1, TEDC1, TENT4B, TENT5A, TEP1, TES, TESC, TET2, TET3, TEX2, TFCP2, TFEB, TFEC, TGFBI, TGFBR2, TGM2, TGM5, TGOLN2, THBS1, THBS4, THEMIS2, TIFAB, TIMELESS, TIMM17B, TIMP1, TIMP2, TIPARP, TIPE2, TK1, TKT, TLE1, TLE4, TLK2, TLN1, TLR2, TLR4, TLR5, TLR7, TLR8, TM9SF3, TMED10, TMED8, TMEM120A, TMEM127, TMEM131, TMEM154, TMEM164, TMEM167A, TMEM170B, TMEM175, TMEM250, TMEM63B, TMEM65, TMEM71, TMF1, TMOD3, TMPO, TMSB10, TMSB4X, TMSB4Y, TMT1A, TMT1B, TMX4, TNF, TNFAIP2, TNFAIP8, TNFRSF10B, TNFRSF1B, TNFSF10, TNFSF13B, TNFSF9, TNK2, TNNI2, TNNT1, TNPO1, TNPO2, TNPO3, TNRC18, TNS3, TOB2, TOM1, TONSL, TOP1, TOP1MT, TOP2A, TOP2B, TOR4A, TP53INP2, TPM4, TPMT, TPP1, TPPP3, TPR, TPRN, TPSD1, TPT1, TPX2, TRABD, TRAFD1, TRAK1, TRAM2, TRAPPC10, TRAPPC14, TRAPPC8, TREM1, TRERF1, TRIB1, TRIM11, TRIM25, TRIM28, TRIM33, TRIM38, TRIM41, TRIM44, TRIM46, TRIM8, TRIOBP, TRIP11, TRIP12, TRMT6, TROAP, TRPM2, TRPM4, TSHZ1, TSHZ3, TSKS, TSNAX, TSPAN14, TSPOAP1, TST, TTBK2, TTC7A, TTK, TTL, TTLL3, TTLL4, TTYH3, TUBA4A, TUBB6, TUBGCP2, TUBGCP6, TUG1, TWF2, TYK2, TYMP, TYROBP, U2AF2, UAP1L1, UBA52, UBAC1, UBALD2, UBASH3B, UBE2C, UBE2E1, UBE2E2, UBE2K, UBE2M, UBE2Q1, UBE2Q2, UBE2R2, UBE2T, UBE3A, UBE3C, UBN1, UBN2, UBP1, UBQLN1, UBR2, UBR3, UBR4, UBR5, UBXN11, UCP2, UGCG, UGGT1, UGGT2, UHMK1, UHRF1, UIMC1, UNC119, UNC5A, UNC93B1, UPF1, UPF3A, UPK3A, UPP1, UQCRB, URB1, USB1, USF2, USO1, USP1, USP16, USP25, USP3, USP31, USP32, USP48, USP7, USP8, UTP20, UTRN, UVRAG, UVSSA, VAMP3, VARS1, VASH1, VASP, VAT1L, VAV1, VAV2, VCAN, VCL, VCPIP1, VDR, VILL, VIM, VIRMA, VLDLR, VMP1, VNN1, VNN2, VPS13C, VPS13D, VPS28, VPS37C, VPS53, VPS54, VPS9D1, VRK1, VRK2, VSIG2, VSTM1, WAC, WAPL, WARS1, WAS, WDFY1, WDFY2, WDFY3, WDFY4, WDR26, WDR49, WDR62, WDR7, WDR70, WDR74, WDR76, WDR82, WHAMM, WIPF2, WIPI1, WNK1, XAGE1A, XAGE1B, XIAP, XPNPEP1, XPO1, XPO6, XRCC4, XYLB, XYLT1, YIF1B, YIPF4, YPEL2, YTHDC2, YTHDF1, YWHAH, YY1, ZBP1, ZBTB34, ZBTB38, ZBTB43, ZBTB44, ZBTB47, ZBTB7A, ZBTB7B, ZC3H13, ZC3H18, ZC3H4, ZCCHC14, ZCCHC2, ZCCHC24, ZCWPW1, ZDHHC18, ZDHHC3, ZDHHC5, ZDHHC7, ZDHHC8, ZEB2, ZFAND3, ZFAND5, ZFC3H1, ZFP36, ZFP36L1, ZFP91, ZFR, ZFYVE16, ZHX1, ZMAT2, ZMAT3, ZMIZ2, ZMYND19, ZNF106, ZNF217, ZNF318, ZNF367, ZNF385A, ZNF407, ZNF438, ZNF467, ZNF503, ZNF512B, ZNF516, ZNF532, ZNF592, ZNF609, ZNF641, ZNF652, ZNF710, ZNF787, ZNRF2, ZRSR2, ZSWIM6, ZXDC, ZYG11B, ZZEF1
